Paper: PMC8760061
Gene lists read by software from the paper's tables and supplementary files (Rummagene). Names were converted to human gene symbols, whatever the organism studied; row order is not kept.

Column: 41380_2021_1179_MOESM14_ESM.xlsx-Orthologs_Disease_PubMed__Fig6-HUMAN_PARALOGS_OF_DEX_GENES_DISEASE_ASSOCIATION_PUBMED_ANALYSIS
Caption: KO mice at P30. Comparative analysis identified 263 differentially expressed (DEX) genes, among which **1**  File S1
Genes (227): PLCH2, PNCK, MEI1, PDK1, GCNT4, RIMS1, TP53INP1, DLGAP2, PCDH9, ATF6, EPHA7, CPLX3, PCDHAC2, KCNA5, OSBP2, CDK14, ANO3, KIAA0319, SLC2A1, IL17RA, SYNE1, MTCL3, TAC1, MYH7, KCNH1, PPFIA3, ROBO3, SCN4B, PLXND1, DCX, SNED1, PRCP, VGF, LAMP5, KCTD15, IRAG2, SGTB, PAK5, KMT2A, IGSF21, HTR2A, COBL, TENM4, LYPD6B, SIDT1, TRPM4, NXPH3, CCNG1, GALNT15, ETV1, RREB1, GNG7, MPL, DBI, ZDHHC23, RCAN3, GCNT2, LUZP1, OBSCN, MPPED1, TSC22D3, ANK3, EPHA8, CAMK4, NECAB2, TP53I11, TIMP2, HES3, NTNG1, CSMD2, SAMD14, PLB1, SGPP2, TANC1, DYRK2, CD6, PDE4DIP, NR4A1, PDE9A, TPBG, TMSB4X, TMEM40, IFITM10, VSTM2B, PCDH20, LFNG, RAPH1, GPR88, RILPL1, LZTS3, HPCAL4, CACNA2D2, AKT2, FLNB, GRIN2B, PDYN, SCN8A, ABCD2, DDIT4L, CDH13, TRHDE, WNT2B, TMEM63C, TMEM178B, PADI6, LRRK2, KRT12, SCG2, ADCY1, CDKL5, CPNE9, RASGRF2, SPNS2, KCNMA1, RGS7BP, CARTPT, CCN2, SPARC, TENM2, RAB26, HTRA1, TRIM66, CHN2, BBLN, MED12, PDZRN3, DRD1, HKDC1, CDH8, COL6A1, SLIT3, SEMA4B, COL23A1, SEMA7A, NUAK1, SORT1, PXDN, CACNA1C, GLT8D2, KIAA1549, PPM1L, RYR2, SPHKAP, TMEM132D, DGKI, SCX, RSKR, AMZ1, LRRC4C, VGLL4, LAMA3, ELK1, HSPB8, NR3C1, IGFN1, DDIT4, NELL1, PLXNA1, SGK1, EGR2, RBM5, UNC13A, SCN1A, HECW2, SPEN, RPLP0, LMTK2, BOC, VIP, DOCK4, DACT2, TIAM2, RAB3B, COL6A2, DPP8, IGFBP4, PLXNA4, RASGRP2, CA10, GCN1, LRRC55, PCSK1, UNC13B, SDC4, BRD9, MC4R, LSP1, NCOR1, CCDC3, ADAM33, NRIP2, SLA, BCL6, OCIAD2, EPHA4, GRP, RND2, FOS, RPS14, RAP1GAP2, L3MBTL1, DST, SMARCA2, SALL2, NREP, VWF, PEX5L, KCNV1, FRRS1L, ARHGAP20, HRH3, ANXA11, ID2, TMEM145, KCNK4, GPR26, KCNQ5, AMY1A, EGR1, CORO1C, EPHB3, MAP6D1, PPP1R1A, ANKRD52, ANGPTL4, PLK5, KCNJ6

Column: 41380_2021_1179_MOESM14_ESM.xlsx-Orthologs_NND_asso_Fig6-Unnamed_1
Caption: KO mice at P30. Comparative analysis identified 263 differentially expressed (DEX) genes, among which **1**  File S1
Genes (37): EGR1, UNC13A, DLGAP2, CHN2, COBL, SMARCA2, RGS7BP, PCDH9, LMTK2, SORT1, SALL2, PPFIA3, ADCY1, PLXNA4, RYR2, PDE4DIP, PLXNA1, CDKL5, ANK3, NCOR1, ARHGAP20, RAP1GAP2, PCDHAC2, ANKRD52, DOCK4, DPP8, DST, SCN8A, SYNE1, PLCH2, KCNMA1, SPEN, KCNH1, GRIN2B, SPHKAP, EPHA4, PLXND1

Column: 41380_2021_1179_MOESM14_ESM.xlsx-Orthologs_NND_asso_Fig6-Unnamed_2
Caption: KO mice at P30. Comparative analysis identified 263 differentially expressed (DEX) genes, among which **1**  File S1
Genes (39): AKT2, HSPB8, PLXNA4, PPFIA3, SYNE1, KCNMA1, RASGRF2, DCX, RPLP0, VGF, RAPH1, KIAA1549, RYR2, NEFM, PDK1, LMTK2, RPS14, UNC13A, HECW2, DOCK4, DLGAP2, CDH13, MAP6D1, ANXA11, RIMS1, SCN1A, ANK3, SLC2A1, CACNA2D2, IGSF21, PEX5L, GNG7, DST, CDKL5, CORO1C, EPHA4, PLXNA1, GRIN2B, GRM2

Column: 41380_2021_1179_MOESM14_ESM.xlsx-Orthologs_NND_asso_Fig6-Unnamed_4
Caption: KO mice at P30. Comparative analysis identified 263 differentially expressed (DEX) genes, among which **1**  File S1
Genes (33): PXDN, KMT2A, SCN1A, KCNMA1, HTR2A, NCOR1, GRIN2B, PCDH9, PLXNA4, RIMS1, HECW2, DCX, CACNA1C, SYNE1, VIP, CAMK4, DLGAP2, NUAK1, PCDHAC2, EGR2, NELL1, NTNG1, MC4R, SLIT3, ANK3, SCN8A, DOCK4, CDKL5, DST, MED12, SMARCA2, CDH8, DRD1

Column: 41380_2021_1179_MOESM14_ESM.xlsx-Orthologs_NND_asso_Fig6-Unnamed_5
Caption: KO mice at P30. Comparative analysis identified 263 differentially expressed (DEX) genes, among which **1**  File S1
Genes (10): DRD1, KCNV1, RIMS1, SMARCA2, DGKI, CACNA1C, GRM2, PLCH2, HTR2A, EGR1
